Paper: PMC7215822
Source: Rummagene, which extracts columns of genes from supplementary tables. Genes are given as human symbols even where the study used another organism, and not in the table's order.

Column: ijms-21-02733.nxml--Mediator
Caption: the role of Mediator in vegetative phase change has been described previously (Figure 2, **Table 1**)  The function of Mediators in developmental transitionsHeadMED17MED18MED20aMED30MiddleTailMED5MED15MED16MED23MED25CDK8MED13CYCC1;1/CYCC1;2
Genes (10): CDK8, MED13, MED15, MED16, MED17, MED18, MED23, MED24, MED25, MED30
